Paper: PMC9177950
Source: Rummagene, which extracts columns of genes from supplementary tables. Genes are given as human symbols even where the study used another organism, and not in the table's order.

Column: DataSheet_1.docx-0-Gene
Caption: Coulter, Brea, CA, USA. The obtained mBaso population was routinely > 98% pure (see **Figure S1**)  Click here for additional data file
Genes (6): CRLF2 CXCL2 IL13 CXCL1 IL17RB HPRT1
